Paper: PMC8967909
Source: Rummagene, which extracts columns of genes from supplementary tables. Genes are given as human symbols even where the study used another organism, and not in the table's order.

Column: 41598_2022_9314_MOESM2_ESM.xlsx-S1-Unnamed_6; 41598_2022_9314_MOESM2_ESM.xlsx-S1-Unnamed_7
Caption: genes has been linked to sperm production so far (Suppl. Fig. 5) (Suppl. Table **1**)  Supplementary Tables
Genes (23): ADGRG3, CLK4, CNTNAP3, CTSF, ERAP1, HIPK1, HLA-DQA2, IFI44L, IFIT1, IFT46, LIMD2, MPL, NXPE3, RSAD2, SAP18, SLC5A1, SUSD2, SYBU, THBS2, UGT1A1, UGT2B17, UGT8, YWHAG

Column: 41598_2022_9314_MOESM2_ESM.xlsx-S2-Unnamed_2; 41598_2022_9314_MOESM2_ESM.xlsx-S2-Unnamed_3
Caption: genes has been linked to sperm production so far (Suppl. Fig. 5) (Suppl. Table **1**)  Supplementary Tables
Genes (5): CNGA1, FRMPD2, SLC26A3, SLC6A19, STMN4

Column: 41598_2022_9314_MOESM2_ESM.xlsx-S2-Unnamed_6; 41598_2022_9314_MOESM2_ESM.xlsx-S2-Unnamed_7
Caption: genes has been linked to sperm production so far (Suppl. Fig. 5) (Suppl. Table **1**)  Supplementary Tables
Genes (17): AQP3, CEL, CELA1, CTRB2, CTRL, EPB42, INSYN2A, JPH2, NALF1, OXER1, PDE2A, PDE6G, PLAU, SPSB2, ST3GAL4, STAR, THRSP

Column: 41598_2022_9314_MOESM2_ESM.xlsx-S2-Unnamed_10; 41598_2022_9314_MOESM2_ESM.xlsx-S2-Unnamed_11
Caption: genes has been linked to sperm production so far (Suppl. Fig. 5) (Suppl. Table **1**)  Supplementary Tables
Genes (20): ANK2, C4B, CLK4, CLTRN, CST8, EDNRB, ELF3, FETUB, FHOD3, FZD7, GLIS3, IL20RA, IQSEC3, MYL1, MYL11, NEB, PTGES3L, RELL2, RHBG, UPB1

Column: 41598_2022_9314_MOESM2_ESM.xlsx-S2-Unnamed_14; 41598_2022_9314_MOESM2_ESM.xlsx-S2-Unnamed_15
Caption: genes has been linked to sperm production so far (Suppl. Fig. 5) (Suppl. Table **1**)  Supplementary Tables
Genes (81): ABCB11, ADGRL1, ADRA2C, ANK2, ANXA5, ARR3, BCL11B, C3orf70, C4orf54, CACNA1E, CACNA1S, CAMSAP3, CCR9, CD22, CD38, CFB, CHODL, CNTN2, CNTNAP2, CRTAM, CYP3A43, DES, DMBT1, DRD1, DTX1, EVA1A, FAM47B, FOXL1, FST, GPR179, GPR26, GRPR, HIVEP3, ITGA11, ITPRIP, KBTBD12, KCNB2, KCNJ4, LACTBL1, LGI2, LHX2, LPIN2, LRP1, LUM, LYVE1, MDGA1, MYT1, NETO1, NFATC1, NOD2, NPSR1, NXPE3, OPCML, OXER1, OXGR1, P2RX4, P2RY14, PALMD, PECAM1, PLPPR2, PZP, RAB26, RELN, RPE65, SAMD5, SCN10A, SCN4B, SLA2, SLC1A4, SPNS2, STX1A, SYNGAP1, TACR3, TAGAP, TENM4, TMEM25, TSHZ3, UNC13C, UNC79, WHRN, ZDHHC8

Column: 41598_2022_9314_MOESM2_ESM.xlsx-S3-Unnamed_2; 41598_2022_9314_MOESM2_ESM.xlsx-S3-Unnamed_3
Caption: genes has been linked to sperm production so far (Suppl. Fig. 5) (Suppl. Table **1**)  Supplementary Tables
Genes (275): AAMP, ABHD8, ADCYAP1, ADRA1A, AGFG2, AHRR, ALDH8A1, ANKEF1, ANKRD26, ARG1, ATP7B, ATP8B2, AVPR2, BACE1, BRSK2, C1QL3, C1QTNF4, C2CD4C, C4orf54, CACNA1A, CAMSAP1, CASKIN1, CBLN1, CC2D2A, CCNB1IP1, CDKN2C, CFAP44, CHD3, CHD4, CHPF2, CHRM4, CKB, CLIP1, CLIP3, CLK2, CLUL1, CLVS1, CNGA3, COL11A1, COL15A1, COL23A1, COX6B2, CPZ, CRHBP, CROCC2, CRYGN, CSNK1A1L, CSNK1E, CSRP2, DACH2, DCST1, DCST2, DDX4, DKK1, DLL1, DLX4, DNAH2, DNAH5, DNAI4, DPT, DPYSL5, DRC11, DSCAML1, DUSP26, DYNC1I1, E2F5, E2F7, EBF4, EEF2, ELAVL3, EMX1, EPHB2, EPX, ETV1, FADS2, FAM131A, FAM171B, FEV, FGF20, FGF6, FGFBP3, FLRT2, FNBP1, FNDC4, FRMD7, GABRA6, GABRB2, GABRG2, GABRR2, GAL3ST1, GALNT17, GATA5, GCM2, GDF7, GFRA4, GNG3, GPR176, GRHL2, GRIA2, GSG1L, GSX2, HAND2, HDGFL3, HEBP1, HES4, HES6, HFM1, HHIPL2, HIP1R, HMX1, HNRNPD, HPCA, HS6ST3, HSF2BP, IDH3G, IFFO1, INPP4A, IRF9, IRX6, ISG15, ITPR1, JPH1, KCNB2, KCND2, KCNH1, KCNJ14, KCNK10, KCNV1, KDM2B, KIF19, KIF5A, KIF5C, KLHL41, L3MBTL1, LAMB1, LAMP5, LHFPL4, LHFPL7, LHX2, LMO3, LNX1, LOXL4, LRP11, LRRC43, M1AP, MAP6D1, MATN1, MATN4, MCMDC2, MEX3A, MINAR1, MPST, MSH5, MTURN, MX1, MYBPH, MYL12A, MYOM2, MYT1, NANOS1, NANOS2, NAPB, NBEA, NETO1, NETO2, NHERF2, NKX6-1, NME3, NOTCH1, NPTX1, NR4A2, NRCAM, NRDC, NSF, NTNG1, OGFR, OLFM3, ONECUT1, OXER1, PAPLN, PAPPA2, PAX1, PDE4A, PFKP, PIP4K2C, PITPNM2, POLN, POU2F2, POU3F1, POU4F2, PPFIA3, PRDM6, PRODH, PTH2R, QPRT, RAB15, RAP2A, REC8, RET, RFX4, RIMS1, RYR1, S100G, S1PR3, SAMD10, SCAMP5, SDSL, SEMA5B, SGCZ, SHISA7, SIM2, SKOR2, SLC16A13, SLC16A3, SLC24A1, SLC29A4, SLC2A4, SLC4A2, SLC4A4, SLC5A7, SLC6A19, SLIT1, SLITRK1, SMC1B, SMTNL2, SMYD1, SNAP25, SP5, SPATA17, SPHKAP, SPTB, SPTBN4, SRGAP1, SSH1, SST, ST3GAL2, STK39, SYCP3, TBXT, TCF24, TECTA, TENT5D, TESC, TEX11, TLCD5, TMCC2, TMEM269, TP73, TPGS1, TRARG1, TREX1, TTLL7, TULP1, TULP2, TULP4, UCP2, UNC119B, UPF3A, USP54, VSNL1, VWC2, WDR17, WFIKKN1, WNK2, WNT10B, WNT8B, XKR6, YJEFN3, ZBTB22, ZIC4, ZMAT3, ZMYND10, ZNF219, ZNF503, ZNF827

Column: 41598_2022_9314_MOESM2_ESM.xlsx-S3-Unnamed_6; 41598_2022_9314_MOESM2_ESM.xlsx-S3-Unnamed_7
Caption: genes has been linked to sperm production so far (Suppl. Fig. 5) (Suppl. Table **1**)  Supplementary Tables
Genes (30): A2ML1, ABCG8, ACSL5, ARHGAP4, ASB2, BMP15, C16orf96, CCNB1, CENPT, CETP, CNEP1R1, CTSS, DEPDC7, DNAJA4, DYNLL2, FOXR2, GABRA2, GGT7, IFT52, KPNA7, NPC2, NQO2, PZP, SAP18, SERPINA10, SNX14, STYXL2, SYBU, ZP1, ZP4

Column: 41598_2022_9314_MOESM2_ESM.xlsx-S5-Unnamed_2; 41598_2022_9314_MOESM2_ESM.xlsx-S5-Unnamed_3
Caption: genes has been linked to sperm production so far (Suppl. Fig. 5) (Suppl. Table **1**)  Supplementary Tables
Genes (19): BTBD3, CALHM1, CHAT, CHST12, CIMAP1B, CKMT2, DMRT1, DOC2A, EHF, ESRRB, GAS2, GRPR, INS, ITGA11, LDLRAD2, LRAT, OLFM3, PAX5, PRSS35

Column: 41598_2022_9314_MOESM2_ESM.xlsx-S5-Unnamed_6; 41598_2022_9314_MOESM2_ESM.xlsx-S5-Unnamed_7
Caption: genes has been linked to sperm production so far (Suppl. Fig. 5) (Suppl. Table **1**)  Supplementary Tables
Genes (81): ACOD1, ADORA2B, ALOX15, ANGPTL7, APOB, APOE, ARG2, BPIFA3, C5AR1, C6, CA4, CALHM6, CBLN3, CCL21, CDC42EP3, CSF3, DAB1, DDIT4, DUSP4, EBI3, ELF3, ENPP1, EPAS1, EPX, FAM167B, FFAR2, FN1, GGT5, GIN1, GPR84, GRPR, HAS1, HEPH, HSPE1, HTR2A, ICAM3, IGFBP1, IL11, IL1B, IL1R1, IL22RA1, KCTD12, KIRREL1, LRP8, LTB4R, LTF, LYG1, MFAP4, MMP1, MMP9, NACC2, NOXO1, OXER1, PHYH, PI15, PPBP, PROM2, PRSS54, PTAFR, PTGES, PTX3, PTX4, RUBCNL, S1PR4, SLC2A6, SLC5A8, SLIT1, STARD13, STEAP4, TBXA2R, TENT5D, THAP6, TIFA, TIMP2, TLR5, TNFAIP2, TNMD, UGT2B17, UGT3A1, VCAN, ZNF385A

Column: 41598_2022_9314_MOESM2_ESM.xlsx-S5-Unnamed_10; 41598_2022_9314_MOESM2_ESM.xlsx-S5-Unnamed_11
Caption: genes has been linked to sperm production so far (Suppl. Fig. 5) (Suppl. Table **1**)  Supplementary Tables
Genes (18): CEL, CELA2A, CPB1, CTRL, FADS6, GFPT2, IL11, IL17F, MAL, MSRB1, PGPEP1L, PRSS3, PTGDS, PTGS2, SHC4, SLC12A3, SLC22A8, SNX10

Column: 41598_2022_9314_MOESM2_ESM.xlsx-S5-Unnamed_14; 41598_2022_9314_MOESM2_ESM.xlsx-S5-Unnamed_15
Caption: genes has been linked to sperm production so far (Suppl. Fig. 5) (Suppl. Table **1**)  Supplementary Tables
Genes (9): CST3, FAM163A, GFAP, IQSEC3, PTGDS, PTX4, RTBDN, SLC16A11, SLC22A7
